Paper: PMC11514233
Source: Rummagene, which extracts columns of genes from supplementary tables. Genes are given as human symbols even where the study used another organism, and not in the table's order.

Column: 41598_2024_77105_MOESM2_ESM.xlsx-Table_S3-Unnamed_3
Genes (93): SCP2D1 TAGLN KNG1 TXNDC15 APOH FAM209B B3GALT6 PAM ADAM23 HS6ST3 PTH TACSTD2 DEFB106A DLX4 CD109 HOMER1 GLRX GLRX3 COX5B DUSP3 TGM4 KLRC1 CXCL10 GSS FAM171B PCDHB10 BGN FOLR1 APRT APLP2 PNLIP IL16 GFRAL TNFRSF4 FAM3B IFNGR2 EHD4 KAZALD1 SMIM10 ALK CASP2 IL19 DSG3 SHANK3 SMAD1 PCDHGA2 SMPD1 TBCA OPCML GMFB HBEGF PKD2 LCAT KLK5 GMDS HOMER2 ANXA7 MDM4 CPN2 EXOSC8 ST3GAL6 GLTPD2 SYK HERC5 TCEA1 MDGA1 CERS5 UBE2J1 IL12RB2 ARHGEF10 MMP7 MLF1 RGS10 DNER VWC2 ULBP1 YWHAQ AIDA CCT7 GPI IL18R1 MMP16 NPPB JAG1 NSDHL SEMA3C PARK7 FAM151A SH2D3C SEMA3G S100A11 MICB MINPP1
